Paper: PMC11615295
Gene lists read by software from the paper's tables and supplementary files (Rummagene). Names were converted to human gene symbols, whatever the organism studied; row order is not kept.

Column: 41467_2024_54927_MOESM6_ESM.xlsx-Supplementary_Figure_7-Unnamed_2
Genes (92): A2M, A2ML1, ABCB7, AFM, AGT, ALB, AMBP, AP2M1, APOA2, C3, C4A, C4B, C5, CALR, CALR3, CD109, CDO1, CHL1, CNTN1, CNTN2, CNTN3, CNTN4, CNTN5, CNTN6, CPA1, CPA2, CPA3, CPA4, CPA5, CPAMD8, CPB1, CPB2, CRACR2A, DDX46, EGFR, F7, FGA, GLP1R, HGF, HNRNPL, HORMAD1, HORMAD2, HSPD1, KIF21A, KIF21B, KIF27, KIF4A, KIF4B, KIF7, L1CAM, LTF, MAP2K1, MAP2K2, MAP2K5, MELTF, MST1, NFASC, NRCAM, PAH, PROC, PZP, RAB10, RAB12, RAB13, RAB15, RAB28, RAB40A, RAB40AL, RAB40B, RAB40C, RAB44, RAB8A, RAB8B, RASEF, SERPINA1, SERPINA11, SERPINA12, SERPINA4, SERPINA5, SERPINA6, SERPINA7, SERPINC1, SERPIND1, SERPINF2, SPINT1, SPINT2, SPINT3, TF, TFPI2, TMPRSS4, TMPRSS6, USH2A
